Gene lists read by software from the paper's tables and supplementary files (Rummagene). Names were converted to human gene symbols, whatever the organism studied; row order is not kept.

Genes (133): ABCB4 ACACB ACE2 ADIPOQ AGRP AGT AHSG AKT1 APAF1 AR ARG2 BAX BCL2 BCL2L1 BIRC5 CASP3 CAT CCL2 CD19 CD27 CD44 CD68 CD8A CDKN1A CDKN3 CPSF6 CRP CRYZ CSF2 CXCL1 CXCL12 CXCL13 CXCR2 CXCR4 CYB5A CYB5R3 DEGS1 EGF EGR1 EOMES ETS1 FOS FOXP3 GCG GDE1 GFAP GHRH GPX1 GSK3B GZMB HIF1A HMOX1 HNF4A HP IFNG IGF1 IGFBP3 IL10 IL15 IL15RA IL1A IL1B IL1R1 IL1R2 IL1RN IL2 IL6 IL7 IL7R INS IRF9 ITGAE ITGAM ITGAX JCHAIN JUN KLHDC7B LEP LEPR MAPK1 MAPK3 MKI67 MPO MRC1 MT-CYB MTOR MYC NAMPT NFE2 NFE2L2 NFKB1 NFKBIA NOS3 NPY NQO1 NR3C1 OMA1 PAX5 PCNA PIGR PLAT PLAU PLG PNISR PPARA PPARD PPARG PPARGC1A PTGS2 PTPRC REN RGS16 RPLP0 S100A9 SERPINE1 SFPQ SIRT1 SIRT2 SOCS3 SOD1 SPP1 SREBF1 TBX21 TGFB1 THBS1 TIMP3 TNF TXNIP UCP1 VEGFA VIM YY1 ZBTB16
Column: mmc9.xlsx-PMID-Gene_List-Gene_Symbol
Caption: Multimedia component 9

Paper: PMC7339127
